Paper: PMC7446964 (part 2 of 2)
Source: Rummagene, which extracts columns of genes from supplementary tables. Genes are given as human symbols even where the study used another organism, and not in the table's order.

Column: pone.0238254.s002.xlsx-CHIKV_B-Gene
Genes (821): PACSIN3, RNASEH2C, SARNP, HADHB, PARK7, PSMB4, PLXNB2, COX5A, KGD4, BAX, PPM1G, PUS7, LIN7A, HSPD1, CSTF2, FSTL1, ATOX1, AK2, MED4, EIF5B, TUFM, LRRC59, HNRNPH2, GNB2, GON7, MAP1B, MBLAC2, SET, OAT, SUMO4, NCAM1, SLC25A5, SOX17, RPS3, AKR1B1, TUBA1B, PEG10, SOX3, CAP1, EIF1AD, SUSD1, SCAF1, HSP90AB1, YAP1, HMGB1, ENO1, ARID1A, PAXX, CDC42, TIMM10, NDRG1, CCT3, NUFIP2, DCTN2, COPS8, NDUFAB1, COA4, CBX1, PFDN6, FABP5, PHAX, CCT4, CPPED1, TBCB, NUP50, USF1, HSP90B1, C14orf119, ATP5IF1, HSF1, KRT5, ARFIP1, GLG1, INIP, NELFE, HNRNPA1, ATF1, FUBP1, NTMT1, VGLL4, MAT2A, AAMP, PTMS, TFAM, COASY, IARS2, TCEAL3, RABL6, PLS3, EEF2, VPS35, PDCL, SFPQ, NDUFV1, NENF, S100A13, RPIA, CASP3, STIP1, TRIAP1, TSC22D4, TAF10, ABCF1, MMAB, TAGLN2, EIF3C, DPY30, S100A11, RNF113A, ATP5F1D, CARHSP1, NUDC, NUCKS1, NAPG, CZIB, CDKN2C, HSPE1, SPAG7, MTX1, RAC3, HNRNPL, SOD2, HIBADH, POLR2I, RUVBL1, PALM, LRRFIP2, RAN, NDUFAF2, ARL2BP, PCNP, PRMT1, TBCA, API5, RPS2, SELENOF, SLC39A6, DSTN, HMGA2, CCT7, TTC1, CLTA, STX4, CBX3, GPRIN1, CKS1B, CHCHD4, NASP, NDE1, CMC4, ARL8A, DUT, PPID, PTK7, HNRNPA3, RTN4, AFDN, TCEA1, FKBP1A, NEDD8, DDX17, COX6C, STAM2, UCHL3, FLNA, TMPO, SCAMP1, NHERF1, CNN3, CWC15, HTRA2, RGS10, FSCN1, TFG, RPA2, HNRNPM, RPS28, GPALPP1, SLC25A11, INSR, RPL11, CCT8, EFHD2, TRAP1, PSME2, RNPEP, ATP5MK, JPT2, EEF1B2, CHCHD5, KRT9, MIX23, PRDX2, SF3B5, CHMP5, RAC1, DNASE2, PFN2, MSRB2, PSMC3, STOML2, LRP1, CPNE3, HCFC1, B2M, DBNL, PGRMC1, PIN1, ISCA2, NEXN, PCMT1, GINS4, COX19, ZYX, PHGDH, NFU1, CASC3, MCM2, SERPINE2, UBE2A, CCDC124, RPS21, CALD1, HMGN2, VDAC2, YBX3, HDDC2, PUS1, SH3GLB2, ALDOA, EIF4H, NHP2, AAMDC, RPLP2, PRRC2A, PBDC1, PPP1R14B, PSMB7, PDAP1, MACROD1, GLRX5, IRF2BP2, SNAP29, CDH2, PPP1R12A, C19orf25, WNK1, YWHAG, PSMD9, FMC1, GSPT1, HDLBP, MAP4, SNX1, PPIA, HCCS, MCM6, TUBB2A, MIER1, EMD, NAP1L4, EPB41L2, NADK2, UBE2C, CNPY2, SNRPD2, CMPK1, PPA1, ADI1, CD2BP2, ATP2A2, HNRNPA2B1, EEF1A1, RYBP, IGF1R, FAM107B, RAMAC, ATP5PF, PM20D2, PKM, GATAD2A, ALDH1B1, EIF2S3, IDH2, PJA2, TUBB6, CIRBP, FASN, EDF1, UBE2I, H1-4, MTHFD1, PYGO2, NOTCH2, WBP2, KRT6A, GSTP1, BLVRA, PFDN5, DCTPP1, RBM8A, VAMP4, MCM4, EIF5A, YTHDF2, EIF4EBP2, NRGN, RUVBL2, PSMB3, PSMA1, GRB2, TMF1, FKBP10, UBL4A, TARS1, BAD, SVIP, AKAP12, BLOC1S3, CTTN, CLTB, RAD23A, MYL6B, ISCU, USP5, PFDN4, CLIC1, VPS25, NME2, NDRG2, SNRPD1, PCBD1, S100A8, NUDCD2, SRSF1, NOTCH3, RCC2, P4HB, LDHA, CCDC32, PMPCB, CHMP2B, FLG2, SRXN1, MED29, GMPR2, LBR, RNH1, VKORC1, NUCLEOLIN, CRTC1, DHX9, WASHC2A, RBM3, SF3B4, ATP1A1, CAT, PRDX6, NME1, POLR2H, SNAPIN, BORCS7, APIP, SSNA1, SDHA, KIF5B, CFL1, C1orf21, TCP1, HSBP1, PABIR1, EEF1G, GRPEL1, ASRGL1, TPM4, SLK, PFDN1, TCEAL4, PSMA5, CAPNS1, ZPR1, PARP1, PSMC2, TIMM8B, PFAS, SF3B1, TIMCC, CHMP1A, LETM1, UBA1, DEK, GRN, SF1, HEXIM1, KRT13, IRS4, SSU72, GYG1, EXOSC6, SSR1, TACC3, CCDC12, PTPN18, CD99L2, GAPDH, H1-2, ENY2, SYAP1, PDLIM2, MRI1, ADSS2, HSPA2, CDC37, SH3GLB1, RPL29, KRT15, HINT1, PSMB6, ZMYM4, USP14, KPNA2, HLA-C, HSPH1, NDUFS8, PHF23, PRKCSH, CNPY3, SPAG9, BCL2L12, SLC25A3, SRI, UGDH, PDCD5, ALDH9A1, COPRS, ALDH2, FAF2, ADRM1, SGTB, HDGFL2, H4C1, PRDX4, MANF, ANXA2, COQ7, NPEPPS, UBAC1, CKAP4, TMUB1, TMOD3, SNU13, SF3B2, ADO, HLA-B, NOPCHAP1, PCBP2, BCL10, TXNDC5, BSDC1, PRKAR2A, C12orf43, STX7, HSDL2, LZIC, BUB3, GSTK1, HSP90AA1, GTF2A2, HIRIP3, ACBD5, COMMD9, SETD7, BORCS5, YAF2, CALU, RTRAF, MDH2, TBC1D10B, GAP43, HNRNPH1, FAH, UBE2S, UBQLN4, ARK2N, EIF4B, CDK1, CUEDC2, COA6, EPN1, UBE2O, RPL19, C1orf52, YWHAZ, GSR, PAGR1, ATP5F1B, GAA, STUB1, ZC3H4, HDGF, NDUFB1, MTAP, ACTB, NDUFS6, BOLA2, PEA15, SAE1, PSMD4, CCT5, THUMPD1, TERF2IP, STX12, HNRNPK, MCM3, PPM1A, LRPAP1, TIMM8A, MCRIP1, CETN2, PEX14, EIF1AY, HSPA1A, SRSF4, IDH3A, PGK1, HMOX2, SGTA, SUB1, GNG10, TSC22D1, PPM1B, GPC4, PNISR, PGRMC2, LIN7C, GART, POLR2M, AHNAK, WDR44, DLST, PPP1R11, RPL12, MYL12B, PPP1R2, BCAP31, SSB, KRT6B, GFER, CCDC9, KRT1, DDAH1, PFDN2, ACTR3, AKT1S1, CAST, IKBKG, KRT14, ANKRD54, SRA1, RPS12, CCDC117, ATP5PD, NDUFV3, HPRT1, ANXA11, NCS1, SOD1, ECHS1, KCTD12, MCM7, LRRFIP1, XRCC6, VPS28, CD276, TNFRSF10B, BOLA1, MAPT, ATP6V1B2, NPM1, COX17, PDLIM1, FAM229B, SNRPA, UBXN7, KPNB1, PSME1, MYL6, RPRD1A, FAM114A2, SNRPF, PDCD6IP, STRAP, PSMB2, SLC25A24, EEA1, CAPRIN1, SHMT2, ZC3H18, YWHAE, ESF1, CYB5B, PAIP1, ATP5F1A, MAN2B1, ZNF207, PSMB5, ISYNA1, TOR1AIP1, DBN1, UBXN1, AHCY, TXNRD1, TPM3, DHX15, MRPL12, USO1, LAMTOR2, H2BC11, TCOF1, SLC12A2, PALM2AKAP2, TIMM13, SCPEP1, CNN2, ITGB1, NPC1, ZNF428, BANP, LONP1, CTSB, DNAJC21, YBX1, LAP3, PDIA4, KRT10, ABCE1, PSMA2, GEMIN6, RPS19, HM13, SRSF11, UBR7, SH3GL1, PHPT1, UQCRC1, EIF3J, POLE4, REXO2, RAD23B, BPNT1, FKBP4, PRDX1, ST13, PABPC1, ZRANB2, PLIN3, CBX5, SNRPD3, SEC61B, UQCRC2, RNF220, ALAD, DLD, SEC23A, HSPA9, IMPDH2, CIAO2B, PCBP1, UBQLN2, TOPAZ1, ARL6IP4, PPCDC, PSME3IP1, PAWR, STK26, COXFA4, KRT17, FLYWCH2, HSPBP1, SNAP23, PDCD4, CCDC50, COLEC12, FNBP1L, VCP, ACAT1, SLC3A2, NACA, HBA1, LASP1, ZWINT, FUS, BASP1, VAMP2, SDF4, TXN, BID, YWHAB, PSME3, C12orf57, ATXN10, PAFAH1B3, PRMT5, SKP1, ACIN1, PABIR2, PAIP2B, LRRC1, ATP6V1G1, COMT, PPM1F, PLBD2, PVR, CYCS, LGALS1, GTF2A1, C1orf198, NOLC1, COA7, OGFR, CD99, UBTD2, PSMA6, BAG3, ZFP91, HNRNPF, DFFA, LTV1, TPD52L2, ARFIP2, FBN2, PEX19, HTATSF1, TUBB4B, CNBP, ENSA, SLC4A4, PCBD2, PPP2R1A, FAM114A1, CKB, GGH, UCHL5, SDE2, PSMA4, GSKIP, ACLY, TIMM9, PPP1R12C, C1QBP, M6PR, UCHL1, TPP2, CALM1, SGSH, CDC42EP4, DR1, STMN1, ANP32A, ATP5PO, PAICS, MIEF1, TIPIN, NUBP1, ATP1B1, FAS, PRDX3, PYCR2, HSPA8, SYNGR2, MFAP1, MARCKSL1, KHSRP, AP3S1, SAAL1, TUBB, DDRGK1, RANBP1, TRIM28, SPINDOC, CMC2, C9orf78, PMPCA, ALB, EPB41L3, CLNS1A, EWSR1, AIFM1, UBB, PQBP1, GRIPAP1, KRT2, HSPA5, IGF2R, BRD4, HSD17B4, VSNL1, PCNA, YWHAQ, HNRNPAB, GINS3, PSMA7, ACP1, MARCKS, UBAP2L, KRT16, BBC3, LUC7L2, GMNN, VTI1B, SSBP1, GPD1L, PGD, CCT2, MXRA7, EEF1D, MAGED2, CDV3, DRAP1, AKAP5, CHMP4B

Column: pone.0238254.s002.xlsx-VEE_B-Gene
Genes (1402): GNAI3, SETD5, CLNS1A, DDI2, UBQLN2, SRPRB, FAHD1, SEC24B, YBX3, RABGAP1L, IGF1R, COQ3, HSPA6, PRPSAP2, DPYSL4, DLG1, CHAF1A, CMC1, LAMTOR1, ME2, ZNF428, GLCCI1, SPAG7, ACBD6, CTSB, SESN1, SERPINH1, NSF, IWS1, PGD, NONO, RANGRF, HNRNPA1, RFC4, ARL2BP, HSPA1B, HCFC1, RAN, PSMB5, COX17, WASF3, PYGO2, EIF3K, HADHB, RBBP4, GAB1, HSP90AA1, CTPS1, LRRC1, SLC16A1, LRP1, MYO6, STIP1, PABPC1, COQ7, NELFA, HDHD3, HAT1, PODXL2, MCRIP1, RABIF, PRPF19, MCMBP, GRHPR, FKBP4, EIF2S2, PRDX5, DCD, CFDP1, SOD1, HLA-A, ZC3H4, BLOC1S1, DRAP1, C9orf78, HNRNPK, NHP2, AARS1, RAB13, GPD1L, PTPA, CISD2, USP14, HSPA2, UBA2, RPRD1B, TUBB2A, CCDC9, CCDC12, TIMCC, UBE2H, MRPL12, POLE3, MED28, MTCH2, BOLA2, GMFB, UBXN4, DNAJC9, GATD3, SLC12A2, SF3B1, CDC37, PTPN18, UBR7, MTREX, HSPA4, ANXA11, BRK1, MACROD1, AP3D1, ISCU, MYL6, SRA1, EIF2D, DLGAP4, TARS1, CCT3, SDE2, TIPIN, SERPINB6, UCHL3, CDK1, GPATCH11, ANXA7, PACSIN3, LSM6, LZIC, CAST, OXLD1, SUCLG1, TJAP1, SAR1A, GNG10, FNBP1L, SAMHD1, MSRB2, RPS2, GLUD2, ZWINT, FABP5, TUBA3E, CHCHD4, HAX1, FAH, GCSH, MCM5, SNRPD2, DMTN, AIP, HFE, TPI1, ACTN4, VCL, STOML2, ATP5F1B, ZNF207, ARL15, NOLC1, PPP2CB, PRKCSH, STK26, SPC24, CKB, BAD, CLTB, CCDC117, HSP90AB1, NUP62, TOMM70, RNF181, NSDHL, PTPN9, FLNA, CORO7, VAMP3, UBE2T, KLC3, NDUFS3, RDH13, H1-4, PNPO, SGTB, AIRIM, TCEA1, ESD, EIF4EBP1, HSPA1L, MOCS2, IMPA1, NUDCD1, PBXIP1, HSPBP1, ST13, TIPRL, STRAP, ELOB, PAGR1, NUP43, STAM, SNRPC, GLRX3, ATP6V1F, TNFRSF10D, TUBA1C, ENSA, GGCT, PTGES3, COPG1, SLC25A1, RPS8, S100A10, KLC1, CLPP, PPP5C, FKBP10, RABL6, PHAX, DDX39B, CAPRIN1, CCT8, TUBA1B, PPID, PRDX4, EMD, TIMM9, PPP1R2, PSMA2, URI1, ACADVL, PNPT1, PGK1, THOP1, PYGO1, BAG3, ALDH2, OTUD5, COA7, TNFAIP8, CCDC50, SERBP1, CYB5B, PARK7, GNAI2, PRDX6, NCAM1, KRT16, HSPA4L, CACYBP, ILKAP, SLC25A3, NDUFV2, ZFAND6, ADK, COX6B1, CLTC, NDRG1, GMPS, TIMM10, BABAM1, FBN2, CALM1, ACOX1, FXN, RPS14, SCOC, IMPDH2, TSLIG3B, DNASE2, HNRNPDL, LTV1, ATP6V1A, PEF1, LEO1, KRT10, DDX6, SH3GL1, CCT6A, IDH2, RPN1, SPAG9, GPKOW, TXLNA, EEF1G, FAM234B, DLST, WDR77, PHB1, IPO9, TSC22D4, CWC15, HPCAL1, BAG4, LARS1, NFYB, CMC4, C14orf119, SMC3, UBXN7, STX12, PRDX2, PPDPF, BROX, HSPA1A, CCT7, MAPK1, CLINT1, FSCN1, PRKAR2A, PAF1, GNAS, BORCS7, NAA10, EIF2S3, MRPL17, CDKN1B, YWHAQ, PTBP1, SF3B2, MIF, MDFIC, RPS12, FTH1, RILPL1, KRT8, KRT1, CDKN2A, TOMM22, GRPEL1, SF3A3, ACIN1, COX4I1, ECHS1, PYCR1, POLR2D, MFAP1, EEA1, NUP50, UBXN1, HNRNPU, NARS1, HMOX2, TXNDC5, NDUFAB1, LYRM7, PDCD4, TTC1, HMGCS1, DOHH, PAG1, GPALPP1, RPL8, PPP6R1, PVR, UCHL5, ABCE1, PFAS, GSTK1, CAPZA2, CCDC124, TXNRD1, IDH3A, CALU, PSMA1, IRGQ, ADSS2, UBAP2L, AAMP, TIMM44, POLE4, GAA, GLO1, TTC4, PPP1R11, TMPO, PAICS, AARS2, NPM1, SYNCRIP, SND1, DCXR, NDUFAF4, PSMB6, CARHSP1, H1-2, NASP, ELAVL1, POMP, CDC42EP4, SEC24C, SLC25A13, PDHB, PDLIM2, PSME2, LMAN2, HSPE1, POLR1D, NT5C3B, DDX3X, LANCL1, BLOC1S5, PPP6C, L3HYPDH, ACTB, FUS, LETM1, KPNA6, PDAP1, FUBP3, ATP1B1, SCRN1, PRMT5, DBI, CA8, RPS3A, BAG2, EEF1B2, WASHC2A, AKT1S1, NIPSNAP3A, GRIPAP1, PSMC3, GNG7, PSME1, SPINDOC, PFDN1, NAPA, TCERG1, DCTPP1, ATP5PD, VPS35, IARS2, PRCC, TACC3, SNRPD1, MAP4, CLIC4, BID, ADRM1, PSMA5, RBBP7, PPP1CA, EIF3C, PFDN2, KCTD12, FASN, NAPG, ALYREF, DDRGK1, YWHAE, LRPPRC, MDH2, PFDN5, COMMD9, MCM6, HSDL1, GLG1, NUDC, ENY2, RRM1, SLIRP, CD2BP2, ANP32A, MAT2A, ATP5PO, SOX17, FOXK1, MTDH, CD58, TOX3, KRT2, POLR2H, RCC2, CHMP4B, NME1, TXNL1, YWHAB, FMC1, RPLP2, RO60, RUVBL1, PSMA7, KHSRP, HMGA2, EIF1B, ACTBL2, TRIM28, NUFIP2, CETN3, PCYT1A, PSMC2, UPF1, BBC3, NDUFA12, MMAB, ACTN1, ALDH7A1, UBE2R2, SNX5, PAWR, ACTA2, LDHB, CAND1, NDUFAF3, SUB1, RRAGC, CALR, COXFA4, CFL1, CCDC97, EIF2S1, ZC3H18, GSTM1, WDR12, NDUFS6, TK1, SEC22B, KRT5, SIKE1, HIRIP3, RHOA, TPD52L1, CDC42EP1, C1orf198, TUBA8, ACTA1, CRTC1, REXO2, SAE1, TAF15, AVEN, PKM, NDUFS1, STAM2, MARCKS, RCN1, CNN3, SHMT2, RBX1, ATP6V1H, TPM4, RBM8A, DCUN1D1, CUEDC2, CAP1, HMGB1, RPL7, CSE1L, CSTB, TNPO1, ARFGAP1, RPA1, PITRM1, LRRFIP2, EML4, PSMA3, ZYX, GLS, PJA2, WARS1, MZT1, LBH, IBA57, MRFAP1, VCP, UQCRC2, HSD17B4, PCNP, AFG3L2, SFPQ, TXN, PSME3IP1, PFDN6, EIF3I, KRT13, NSUN2, FARSB, PBDC1, SLC25A11, PHGDH, PPP6R3, NUCKS1, MZT2B, MEA1, RUVBL2, HMGN2, SKP1, WDR1, BACC1, YWHAH, BCCIP, TUBB3, C12orf57, FAF1, ACTR3, ALB, CDH2, RTN3, UBE2I, USF2, APEH, SNAP23, TRIP13, SDHAF2, BCL2L12, ASRGL1, NRGN, ISY1, PPP2R2A, SLC25A6, GPHN, SRSF2, C1orf50, DHX16, PPP1R12C, MCM4, TCEAL1, CBX3, ARFIP2, MCM3, SPC25, EIF1AY, YTHDF3, PGLS, COPRS, COLEC12, MDC1, P4HA2, GTF2F1, IFT22, GLRX5, TPD52, BLOC1S2, TUBA3C, SOD2, HNRNPA0, CNPY2, SCAMP3, TRAFD1, SVIP, SAP30BP, ACO2, LGALS1, HADHA, SSU72, VGLL4, BSDC1, GINS2, KIF1C, EPN1, MBLAC1, CORO1B, TUBB, COPS8, SRSF1, UBL7, GPRIN1, VBP1, ALDOA, WBP2, TBCA, PAFAH1B1, CALD1, TIMM8B, RAD23B, YWHAZ, NDUFS8, JUP, DNAJB11, PABIR1, CNBP, VAMP2, CLTA, TOR1AIP1, MIER1, NXN, C12orf43, NADK2, ANXA6, FTL, PSMB3, TOMM40, RAB5C, HUWE1, PSIP1, DCAF7, ARHGEF12, PDCD6IP, CSTF2T, GMNN, SRRT, PLCG1, ZPR1, TUBA1A, CPPED1, BUB3, KCTD5, TRAPPC3, NDUFB1, BOD1, RAB1A, NACA, LDHA, KRT79, COMMD8, HSPA14, ARPC5L, CPNE1, STX10, LUC7L3, ALDOC, LSM8, NCS1, KIF5B, RPS3, PALM2AKAP2, HDGFL2, KIAA1191, FUBP1, PRKDC, RPL9, GINS4, PGRMC2, MOB1B, RPL4, FAM114A2, RPL23, UBL4A, UBE2O, PSMB1, LAMTOR5, GATC, AHCY, KRT4, RPS16, KRT3, DAZAP1, RPS28, GFER, RANBP3, BAK1, ATP5F1A, DNAJB2, MRPL49, SNRPF, MXRA7, XRCC6, ARF4, HACD3, RPS27, M6PR, COX5B, PPM1B, ETHE1, KRT7, JPT1, PSMA4, MAVS, SLC25A5, AAMDC, TRMT112, PRDX1, PMPCB, SRP14, RPIA, CD99L2, ARF3, PLS3, NDE1, STX7, MYL6B, EFTUD2, VAPA, BCL10, NENF, UBB, PPP2R1B, MED29, AP3S1, BAX, UGGT1, CASC3, PDCD6, UBE2D3, ALDH9A1, LIG1, ITGB1, CAPN2, PSMD11, TCEAL3, HNRNPAB, CDK4, SNX1, PCMT1, THUMPD3, STX16, EIF4A1, SET, SSNA1, RPS5, RRM2, HPRT1, AMD1, UBE2C, CAT, RTRAF, DPYSL3, SNAPIN, LIN7C, ATP5F1D, HSPA8, MAP2K2, LUC7L2, MTX1, CHCHD2, JPT2, PRPS1, UCHL1, PABIR2, PRDX3, NECTIN2, STMN1, ECI1, MATR3, PLXNB2, SGTA, EIF1AD, EIF6, GABPA, INIP, TXNDC17, STIM1, FLNC, FKBP7, CSDE1, LYRM4, HNRNPH1, FOXO3, SAFB, PRRC2A, ATXN10, BOLA1, POLR2M, PARP1, ACTR2, PBX1, TAGLN2, SUMO2, TIMM8A, SAFB2, SMNDC1, PEPD, MAPK1IP1L, RAB1B, HSD17B8, ETFB, CD99, CARM1, TARDBP, CASP3, PQBP1, NELFE, ACTG2, SSBP1, SLC25A24, DBN1, AHNAK, PGM3, DPYSL2, KPNA2, RPS21, ARFIP1, MCCC2, RNASEH2C, EPS15L1, EDF1, RNH1, PIN1, STX4, GNPDA1, AHCYL1, PDLIM1, RAB14, APIP, SDF4, CREB1, CBX1, SF3B5, PCBP1, CNP, GART, ENO1, HSPA5, C1orf122, PDIA3, MAPK3, SEC23A, RPS17, CMPK1, YAP1, COA4, CCT2, PUF60, ATXN7L3B, GNG2, MAP1B, DLD, EIF4A3, SOX3, ATP1A1, LSM3, COPS4, SARS2, EPB41, P4HB, UBTD2, PRMT1, SNX27, PSMC1, OTUB1, CCS, EXOSC9, BORCS6, FSTL1, HIBADH, CCT4, CNOT12, DIS3, KRT77, PSMD9, TPM1, HECTD1, HCCS, STX8, RGS10, WASF2, RAD23A, YBX1, ERICH5, PDIA4, CCT5, LAP3, RPA2, VDAC2, UBQLN1, GSR, KRT6B, PCBD2, GPX1, TMEM109, TBCB, RANBP1, PPA1, SH3GLB1, CTBP1, TPD52L2, TUBB6, CPNE3, PFN2, RRP15, CZIB, ILF3, GTF2A2, FLYWCH2, TNRC6B, NAP1L4, EIF4EBP2, HNRNPA2B1, SLC25A4, AGPS, NAE1, PIH1D1, NDUFS4, ARCN1, PPM1A, CBX5, IFT27, PSME3, SH3BP5L, UCK2, PPIF, DPYSL5, NUBP1, H2AC11, PPIL4, UBQLN4, GINS3, NANS, VPS37C, AK4, OGFR, SSR1, ATAD3A, DDX17, COQ8A, BANF1, THUMPD1, ATPAF1, ATP5MK, PABPC4, EXOSC2, NUCB1, RCN2, SFXN1, GSTP1, NDUFA2, CD63, SRI, PFN1, ALDH16A1, HDLBP, EIF4H, SYPL1, HEMK2, CKAP4, FKBP8, ACAT1, MTAP, UBAC1, DHX15, SCP2, PAIP1, PKNOX1, ATP6V1G1, DYNLRB1, ABCF1, ACTC1, GLUD1, NUCLEOLIN, MYH9, PPIA, NTMT1, BORCS5, DTYMK, NHERF2, TXNDC12, KHDRBS1, RPL18, RTCB, C1orf52, POLR3G, KRT9, CTTN, EIF4B, TOMM20, CCDC43, SUCLG2, NHERF1, PSMD4, TCEAL4, TMSB10, IPO5, DPY30, NFU1, RNF220, NOPCHAP1, TMOD3, DARS1, SF3B4, BLOC1S3, UBE2S, EIF5A, PSMA6, BLK, SF3B3, SCLY, ATP6V1B2, TSR2, S100A11, C1QBP, TPP2, TSC22D2, KLC4, SF1, ATOX1, MAN2B1, NPEPPS, PDHA1, CUEDC1, HSPD1, CTSC, C8orf82, PYCR2, G6PD, PDCD5, UBE2N, NHLRC2, PDCL, COX5A, NARS2, SYAP1, CHCHD3, RPL12, MED4, DEK, NRDC, TUBB2B, CCZ1B, OLA1, ERCC6, CAMLG, UQCRC1, PRPSAP1, HSDL2, PSMB2, PPP1R12A, ACLY, LLGL1, PRAF2, IGF2R, H4C1, PFDN4, CAPNS1, PM20D2, KRT14, TWSG1, HDGF, TLN1, GPRIN3, ANXA2, SNAP29, MTHFD1, NDRG3, DCTN2, PPP1CC, ASNS, LRRC59, PRRC2C, HNRNPA3, DBNL, RWDD1, VIM, RNF7, PYM1, CDK5, ATP6V1E1, RPS20, LNPEP, SRP54, GID8, GLUL, ZNF185, GSPT1, PSMD2, PEX19, SDHB, CPOX, HLA-C, DNAJA1, SLC3A2, PPP1R14B, RAMAC, OSTM1, PSMB7, ARL3, EXOSC6, ARPC4, PMF1, RBM3, IKBKG, RNF126, HNRNPF, LASP1, SDHA, MAPT, HNRNPUL2, ELP1, PAXX, OPA1, CAPZA1, BLVRA, GON7, EIF5, NOTCH2, ALDH18A1, MTHFD1L, PSMD12, KPNA1, KRT76, INSR, TOM1, FLG2, TMOD2, TNFRSF10B, TUBB4B, PHF10, NTPCR, MYL12B, ARL6IP4, RAC2, CHMP5, EEF1D, ERP44, CIB1, MRPL50, MAT2B, YWHAG, NEDD8, CLIC1, DDT, MCM7, CAPZB, EIF4G1, PDIA6, TFAM, BST2, TADA3, POLR1G, KPNB1, CYCS, CEP43, SLC1A5, DNAJC12, SRM, PPME1, UBE2L3, GAPDH, EPB41L3, PSMD7, PLIN3, MARCKSL1, ANAPC16, SEC63, SNX2, SLC39A10, PSMC6, USP5, FHL3, ZRANB2, HGH1, KGD4, GNG5, PPAT, POLR2J, EEF2, RPS4X, GNA13, ATP2A2, ACP1, RACK1, CSTF2, TIMM50, STUB1, AMPH, DUT, BAIAP2L1, COA6, TSN, TPPP3, PPP4R2, CLEC16A, AKAP12, HNRNPD, PAFAH1B3, ATP5PF, KRT6C, HSPH1, WBP11, GRN, SRSF11, C19orf25, MED30, PHPT1, CNN2, BCL2L11, TMSB15A, DENR, CCDC6, PGRMC1, RPL11, LRRFIP1, NAP1L1, TUFM, CYRIB, HM13, HINT3, RANGAP1, NUDT9, PEX14, HSD17B10, RPSA, XRCC5, SH3GLB2, PRKAR2B, PHF3, PLOD2, BOD1L1, GNB2, PPP2R5D, TERF2IP, HSP90B1, GALK1, FAM114A1, CHCHD5, PCNA, C17orf75, GGH, PAIP2B, EEF1A1, H2BC12, SKA3, COPS3, SURF4, RAP1GDS1, ADSL, ALAD, CDV3, FKBP1A, RFC3, HLA-B, RNF113A, HSF1, TMF1, VPS4B, GSTM3, HINT1, UBA1, BASP1, HSPB1, RPLP0, SNU13, PPM1G, DYNC1LI2, GOT2, ELAC2, USO1, CRKL, FAM50A, SGSH, PSMB4, ATP4A, COX19, AKR1B1, SNRPD3, SRP9, EXOSC3, TRAP1, AP2B1, ACBD7, SARNP, HNRNPL, CDKN2C, DR1, TPM3, CD276, PEBP1, CIAO2B, ISCA2, AK2, YRDC, HNRNPM, POLR2I, SNRPB, MTPN, PALM, TSSC4, PTMA, PPCDC, LRPAP1, VAPB, DFFA, FOXJ2, NDRG2, MPST, ATF1, SRSF3, DSTN, SLC7A6OS, FLNB, TIMM13, ISYNA1, RPL30, HEXIM1, BPNT1, RTN4, DNAJC7, PPP2R1A, PCBD1, TCOF1, XPO1, NMT1, GSKIP, ANP32E, ARK2N, PEG10, AFDN, CTH, ADI1, DSG2, CBR3, QKI, HMGB2, NME2, EIF2AK3, RNPEP, TCP1, HSPA9, PCBP2, EZR, VPS28, NDUFB9, SEC61B

Column: pone.0238254.s002.xlsx-CLAMP_Identifications-Unnamed_2
Genes (135): NUDT5, KRT14, TXN, PKP1, RPS28, UBB, ACP1, CSTB, KRT77, FABP5, KRT8, ALDOA, KRT4, EIF4A1, CCT3, TRIM28, FASN, DCD, RPS12, GSR, ENO1, CCT5, LYZ, GLO1, MIF, FLG2, ACTA2, SERPINB3, S100A7, KRT3, PRDX1, ACTA1, PRDX4, DSG1, GAA, UBA1, P4HB, KRT16, CPPED1, RACK1, STMN1, EEF1B2, GAPDH, ATP5F1A, PPIA, KRT79, HSPA2, DFFA, KRT6C, CALML5, FLG, MYL6, ACTC1, HSPA1A, KRT80, RPLP2, PRDX2, S100A9, KRT10, EEF1A1, MTPN, TPI1, RPLP1, AZGP1, KRT72, EEF2, SERPINB12, PARK7, CFL1, S100A8, RPL14, KPLCE, EEF1G, RANBP1, KRT78, KRT6B, LSM3, EEF1D, CNPY2, KHSRP, KRT76, CALM1, NME1, MAPK1IP1L, RPL7A, HSPA8, EIF5A, GLRX5, HSP90AA1, HPRT1, ALB, NASP, CCT8, KRT15, CARHSP1, DSP, KRT20, KRT13, NME2, RPS8, YWHAE, TPM4, TPM3, HSPD1, PKM, KRT74, ACTG2, KRT6A, TUBB, UCHL1, SBSN, KRT1, GSTP1, KRT9, KRT17, BOLA2, HSP90AB1, HSP90B1, KRT23, KRT73, TBCA, KRT75, CCT4, KRT19, TAGLN2, LDHA, JUP, ANXA2, KRT5, HSPA5, RPL8, KRT2, TUBA1B, ACTB, PPM1G

Column: pone.0238254.s002.xlsx-CLAMP_Identifications-Unnamed_19
Genes (357): SHMT2, PCNA, SLC25A11, TBCB, PHB2, ADI1, COA7, RAC2, HACD3, AHCY, TUBB4A, TUBB3, HSPA1L, NUDC, HSPA4, PRKCSH, CLNS1A, SOD2, GLUL, SLC25A6, ACO2, NDUFS3, HNRNPA1, NUDCD2, UBA2, CCT2, PDIA4, PSMB4, BOLA2, GON7, RBM3, XRCC6, LRPAP1, MAT2A, PFDN2, ADRM1, MAT2B, FAH, AKAP12, TPM4, CTPS1, LSM2, ERP44, RAN, PSMA7, COLGALT1, COX4I1, SERPINB6, EMD, TARS1, VIM, SPAG9, RPL4, ALDH9A1, PFN1, COX5A, MYL12B, ASRGL1, MARCKS, GLOD4, ANP32B, AIFM1, TMSB15A, ATP5PO, SCPEP1, WBP2, RPN1, RPS14, CYCS, PSMD12, PEPD, C1QBP, SLC25A5, PARP1, TUBA1A, FLNA, PRDX6, KPNB1, HNRNPAB, UCHL3, TUBB2A, RPSA, RHOA, DBI, TIMCC, DNASE2, RPS18, TUBB4B, ECH1, TUFM, VDAC2, DDB1, PSMA4, CHCHD4, CANX, PPP1R2, PSMB2, MTURN, FKBP1A, CUTA, ANP32A, SGSH, PAFAH1B2, SSB, CALR, SFPQ, DLAT, HADHA, HSPA6, EIF4H, TIPIN, GLUD1, NENF, PEX19, ANP32E, TIMM8B, TOR1AIP1, LZIC, RPL22, ME2, YWHAH, TFAM, ERP29, PSMB5, PSMD4, ABRACL, PSMB3, PSMD9, PGLS, DUT, POLE3, TUBB8, SOD1, PDHB, TIMM8A, MRI1, PPM1G, PSMB1, OTUB1, NIPSNAP3A, AKR1B1, FSCN1, PCBP1, CKB, HSPA9, MCCC2, PRPS1, PSMA3, DDT, LSM5, PGRMC1, ATP5F1B, HSPA4L, YWHAZ, OLA1, PSMA2, PPP2CB, ACAT1, CCDC124, UBQLN1, GART, RAB11A, PHB1, MARCKSL1, ACTBL2, SGTA, IDI1, HADHB, PSMD2, EPDR1, CD276, NDUFV2, RPLP0, CLPP, COA4, HDDC2, ACTN4, HNRNPK, HNRNPM, SRI, CACYBP, CDKN2A, PPA1, NPEPPS, NAP1L4, COX17, NFU1, PSMD11, EIF6, ACLY, PRDX3, DLD, PRMT5, FKBP10, RUVBL1, PRDX5, TKT, LGALS3BP, PEA15, SRSF2, TPT1, CTSC, SLC25A3, PFDN5, ARL2BP, UBQLN2, SUMO3, COPRS, PAIP2, YWHAQ, HSD17B4, ISYNA1, CTSB, NDUFAB1, RAD23A, EIF2S3, NACA, LSM8, ZNF428, HUWE1, HNRNPA2B1, PDHA1, SEC24B, H1-2, SSBP1, AKR1A1, TUBB6, NUCLEOLIN, SETD7, TXNRD1, ATP5F1C, DLST, APEH, GPX1, TRAP1, XRCC5, UBQLN4, LETM1, PFAS, DCTPP1, LAMTOR5, CS, IMPDH2, LGALS1, PDIA6, PCBP2, A2M, PTBP1, PPP2R1A, ALDH7A1, MAPK1IP1L, SKP1, MPST, MTHFD1, PSMA5, SNRPF, PHPT1, IDH3A, HSPE1, PSMB6, PSMA1, HSPA1A, PCMT1, PHGDH, PTK7, HADH, PFDN4, TXNDC5, UQCRH, ARCN1, GSTO1, SDHA, SSU72, PDIA3, SFXN1, HNRNPU, NAP1L1, SCAMP3, BLK, ETFA, RPS21, HNRNPC, ATP1A1, HMGB2, HSPA1B, RCN2, RGS10, ST13, RPL12, HSPH1, ACTG1, SCRN1, NCS1, YWHAG, ATP2B1, ECI1, PGK1, PSMA6, ADK, LAP3, SUB1, SNRPD3, TPD52L2, ALDH2, UBXN7, SAE1, EIF1AY, TIMM13, ATP5F1D, PPP1R14B, KRT7, PCBD1, RAD23B, ISCA2, HNRNPD, TPP2, GGH, GID8, ATP5PD, FLNC, AK2, FKBP4, ALDOA, CCT7, SND1, VCP, SARNP, STIP1, TCP1, PAFAH1B3, PSMC2, PSMB7, ACBD7, BANF1, PREP, YWHAB, YAP1, PRMT1, CBX1, PPIF, HNRNPDL, RCN1, FDX1, RAB14, ELOC, UQCRC1, LDHB, JPT2, GOT2, MDH2, TUBB2B, CMPK1, HNRNPH1, EIF2S1, MBLAC1, PPP5C, SYAP1

Column: pone.0238254.s002.xlsx-CLAMP_Identifications-Unnamed_36
Genes (260): HLA-B, PRMT5, STUB1, HSPH1, ZNF428, SH3GL1, TUBB6, RPL29, CMPK1, SETD7, PSMC2, PSMB5, PSMB3, PSMB2, MCM3, ARL2BP, MTHFD1, EPB41L3, SDHA, PFDN5, TUBB2A, TPD52L2, TFAM, TAF10, ASRGL1, ADI1, MCM2, ATP5PD, PAIP2B, PFN2, FLNA, AIFM1, H1-4, SOD2, TIMM8A, PFDN1, STRAP, PSMA2, ALDH1B1, NENF, CCT2, ADRM1, POLR2H, YBX1, PCBP2, PGRMC1, HDDC2, HIBADH, COPRS, MARCKS, LETM1, ALDOA, MDH2, PPP2R1A, RGS10, PHPT1, NUCLEOLIN, PPP1R2, MAT2A, AK2, UCHL3, UQCRC2, IDH3A, SGTA, NACA, RNPEP, STIP1, HSPE1, ST13, ADSS2, STX7, PSMA7, HNRNPAB, FKBP10, PPA1, C1QBP, EDF1, PSMA6, CALM1, ATP2A2, PMPCB, SKP1, DCTPP1, CDC42, CKB, TUBB4B, ATP1A1, CUEDC2, CDC37, EIF2S3, PSMB4, BLVRA, BOLA2, HNRNPM, VCP, YWHAG, PPP1R14B, SAE1, PCMT1, SNRPF, CAPNS1, PRKCSH, HSD17B4, ISYNA1, UQCRC1, NDRG1, USP14, HNRNPK, ACLY, TBC1D10B, HNRNPA1, LZIC, HSPA1A, NPEPPS, DHX9, JPT2, SLC25A3, TIPIN, ATP5PO, HSPA9, COA7, HINT1, IGF2R, PRDX3, PPM1G, PCBP1, PHGDH, SUB1, KPNB1, PSMA4, PFDN2, PCNA, PDLIM1, SHMT2, S100A11, GEMIN6, GON7, UBQLN2, ALDH9A1, DUT, IMPDH2, PSMB6, AKR1B1, PCNP, TUFM, YWHAQ, PARP1, AHCY, TIMM8B, SLC25A11, PSMA5, DBNL, DDAH1, COMT, YWHAB, PEA15, KIF5B, PMPCA, RAD23A, SFPQ, GRPEL1, FKBP1A, TIMM13, SYAP1, NDUFV1, MYL12B, SOD1, COX17, NDUFAB1, MAP4, AKAP12, SLC25A5, ATP5F1D, FSCN1, CLIC1, HNRNPA2B1, UBQLN4, UBXN7, TXNDC5, SSBP1, PRDX6, CYCS, H1-2, PDIA4, EIF4H, ATP5F1B, EIF1AY, TBCB, SNRPD1, PDCD5, RPS21, CLNS1A, DLD, SSB, ISCA2, PSMC3, CCT7, TRAP1, PIN1, HCFC1, AAMP, ANP32A, VDAC2, RPIA, ALDH2, SRI, TPM4, TARS1, PSMD9, COA4, COX5A, TPP2, RBM3, RAN, SNRPD3, FKBP4, PSMA1, PRKAR2A, NPM1, DNASE2, CLTA, EPB41L2, PCBD1, NUDCD2, PEX19, CBX3, BPNT1, PGK1, IARS2, LAP3, TFG, GART, PAXX, LRRFIP2, ECHS1, KCTD12, CHCHD4, PFAS, RBM8A, GGH, B2M, XRCC6, CTSB, FAH, NCAM1, TCP1, ACAT1, PSMB7, HADHB, OAT, NUDC, PBDC1, LGALS1, NAP1L4, MARCKSL1, CNBP, YWHAZ, PAFAH1B3, RAD23B, NFU1

Column: pone.0238254.s002.xlsx-CLAMP_Identifications-Unnamed_53
Genes (208): FKBP4, UBQLN1, ADRM1, SERPINB6, LETM1, MRFAP1, NUDC, SOD2, ALDOA, PCBD1, TPD52L2, UBL7, DCTPP1, AK2, PFDN4, PEPD, PEX19, PCBP2, COA7, VBP1, NFU1, LDHB, PFN1, HSPA1A, CALU, MDFIC, POLE3, FLNC, PDIA3, MBLAC1, HSPA1L, SARNP, PPP1R2, TXNDC5, MAP4, VIM, CALR, FKBP10, PAIP2B, BORCS7, NUCKS1, HSPA6, ETFB, PPA1, UBQLN4, ST13, STX7, PSMA3, PSMB6, SYAP1, ATP5F1D, MPST, NDUFAB1, GID8, NUCLEOLIN, MARCKS, PFDN5, PRKCSH, CTSB, HNRNPAB, HSPA1B, CTSC, HNRNPA1, PTMA, VCP, TIMM8A, ANP32A, SLC25A11, TIMCC, LSM8, PSMA5, PDIA4, JPT2, CHCHD4, MAT2A, HMGB2, CBX3, RPS21, YWHAH, COX5A, COPRS, MAPK1IP1L, ARL2BP, PSME2, PEF1, PSMA7, PAXX, CHCHD5, PCNA, RBM8A, PPP1R11, HNRNPDL, CMPK1, EMD, SSNA1, CCDC43, SKP1, TUBB4B, CAPNS1, FUBP1, GGH, PEBP1, BANF1, ATOX1, TXNRD1, COA4, PFDN2, SSBP1, HNRNPK, GPX1, SNAP23, FTH1, DDT, LAMTOR5, YWHAG, AKR1B1, CCS, EIF4H, PHB1, SHMT2, UBXN7, MYL12B, PPM1G, MAN2B1, CLNS1A, CDKN2A, ISYNA1, PHPT1, NACA, EIF6, NCS1, SGTA, EIF4EBP1, FTL, HSPE1, GGCT, CD2BP2, MARCKSL1, UBQLN2, TIPIN, CTTN, CHCHD3, RABIF, RAD23B, YWHAZ, SRI, PDIA6, TPM4, YWHAQ, FLNA, PAFAH1B3, C1QBP, ANP32E, DOHH, BOD1, PSMB5, HLA-A, RGS10, ATP5PD, FKBP7, KRT7, MDH2, TIMM13, ISCA2, AAMP, HNRNPA2B1, HSPA9, HNRNPD, DUT, ATP5F1B, SUMO2, SFPQ, PRDX3, YWHAB, SGSH, LGALS1, COX17, PRDX6, S100A11, SOD1, PPP1R14B, PSME1, TIMM8B, UCHL3, COX6B1, RAD23A, PGK1, ZNF428, ZPR1, PGLS, CKB, CYCS, DNASE2, CNBP, POLR2M, ACO2, TMSB15A, ADI1, GON7, GOT2, ASRGL1, CUEDC2, FKBP1A, CDKN2C, PCMT1, NAP1L4, CALM1, LZIC

Column: pone.0238254.s002.xlsx-Conserved_Interactants-Unnamed_2
Genes (181): SYAP1, AKAP12, COX17, COA4, PHPT1, PRDX3, UBXN7, CKB, PSMA7, DCTPP1, CCT7, RGS10, SOD1, COA7, DUT, PRKCSH, TFAM, UBQLN4, ATP5PO, NDUFAB1, NUDC, EIF4H, SLC25A3, MDH2, HNRNPA2B1, PSMB3, GGH, XRCC6, ADRM1, PFAS, FSCN1, TUBB4B, TUBB2A, DNASE2, PRMT5, NENF, AIFM1, TIMM8B, SLC25A11, HADHB, JPT2, FAH, GART, ATP1A1, PSMA2, STIP1, HSPH1, ACLY, PSMA1, PGK1, FKBP1A, PARP1, ST13, MTHFD1, HNRNPK, LZIC, EIF2S3, LGALS1, PSMB6, SFPQ, SDHA, PPA1, TUBB6, MYL12B, SSBP1, ATP5F1D, UBQLN2, PHGDH, TRAP1, HNRNPA1, AKR1B1, LAP3, TIMM13, PSMD9, YWHAG, YWHAQ, AHCY, COX5A, SNRPF, ARL2BP, HDDC2, PSMB7, ALDH9A1, ACAT1, ASRGL1, VCP, ATP5F1B, TBCB, ISYNA1, PSMB5, PRDX6, NAP1L4, RBM3, PSMA6, CCT2, ADI1, SUB1, PCNA, ANP32A, PFDN5, FKBP10, VDAC2, TPD52L2, H1-2, RAD23B, SKP1, CLNS1A, TPP2, PSMA5, SHMT2, HSPA9, PAFAH1B3, TCP1, HSD17B4, SLC25A5, MARCKS, FKBP4, ZNF428, HNRNPM, UQCRC1, PGRMC1, SOD2, NACA, EIF1AY, RAN, IDH3A, CHCHD4, PEA15, YWHAZ, CYCS, NFU1, YWHAB, MAT2A, CTSB, SSB, NUCLEOLIN, PPP1R2, ISCA2, PCBP2, IMPDH2, ATP5PD, DLD, GON7, PPP2R1A, SGTA, SNRPD3, PSMC2, RAD23A, ALDH2, LETM1, HSPE1, PCBP1, SETD7, TIPIN, TIMM8A, AK2, TARS1, PCMT1, PEX19, NPEPPS, FLNA, CMPK1, C1QBP, COPRS, PDIA4, PFDN2, PCBD1, TUFM, MARCKSL1, NUDCD2, UCHL3, TXNDC5, HNRNPAB, PSMB2, PSMB4, PPP1R14B, SRI, SAE1, KPNB1, PSMA4, RPS21

Column: pone.0238254.s002.xlsx-Conserved_Interactants-Unnamed_6
Genes (152): PDIA3, SSBP1, SYAP1, HNRNPAB, COA7, PHPT1, LZIC, SOD2, GOT2, FLNA, SOD1, PHB1, CHCHD4, PCBD1, ANP32E, PGK1, KRT7, ATP5F1D, NUCLEOLIN, TUBB4B, FKBP10, CTSC, ASRGL1, CLNS1A, MAT2A, HSPA6, HMGB2, SLC25A11, ISCA2, DNASE2, GPX1, EIF4H, HNRNPD, PCBP2, LETM1, LSM8, PCNA, HNRNPK, JPT2, CALR, PSMA3, AKR1B1, PRKCSH, PCMT1, PPP1R14B, UBQLN2, DUT, HSPA9, PSMA7, MDH2, LDHB, SFPQ, PFDN5, PEX19, LGALS1, AK2, TXNRD1, MARCKSL1, TXNDC5, TIPIN, ARL2BP, UBXN7, NUDC, CDKN2A, YWHAZ, COX5A, RPS21, NACA, HSPA1B, NDUFAB1, ZNF428, CYCS, SKP1, PPA1, SARNP, COA4, PRDX3, HSPE1, SGTA, SGSH, UCHL3, SRI, ATP5PD, CTSB, CMPK1, TIMM8B, TIMM13, FKBP1A, TIMM8A, YWHAQ, MPST, NAP1L4, TPD52L2, PEPD, VCP, ISYNA1, MBLAC1, UBQLN1, MARCKS, HNRNPA1, NFU1, ADRM1, UBQLN4, PSMB5, GON7, MYL12B, PAFAH1B3, TIMCC, ATP5F1B, PSMB6, ADI1, SHMT2, HSPA1L, YWHAB, PFDN4, GID8, BANF1, PDIA4, RAD23B, CKB, PSMA5, NCS1, C1QBP, FLNC, SERPINB6, COPRS, HNRNPDL, FKBP4, PFN1, ACO2, PPP1R2, PFDN2, DDT, COX17, ANP32A, HNRNPA2B1, POLE3, YWHAH, RAD23A, EMD, VIM, TMSB15A, PGLS, PDIA6, LAMTOR5, EIF6, DCTPP1, ST13, YWHAG, PRDX6, RGS10, GGH

Column: pone.0238254.s002.xlsx-Conserved_Interactants-Unnamed_10
Genes (119): RAD23A, EIF4H, PPA1, NAP1L4, TIPIN, PEX19, CLNS1A, CYCS, ADI1, SYAP1, NUCLEOLIN, MARCKSL1, PRKCSH, FKBP10, PPP1R14B, NFU1, ANP32A, AAMP, MDH2, PSMA7, TPD52L2, SKP1, PPP1R2, SFPQ, RGS10, ST13, HSPA9, VCP, PRDX3, GON7, ATP5F1B, HSPE1, ATP5PD, TIMM8A, ISCA2, PDIA4, CMPK1, LETM1, GGH, LGALS1, CBX3, AKR1B1, SRI, PCNA, ATP5F1D, YWHAG, NUDC, YWHAZ, PCBD1, DCTPP1, CNBP, YWHAB, MAT2A, MAP4, ASRGL1, TXNDC5, RAD23B, TIMM8B, PAIP2B, S100A11, PAXX, YWHAQ, JPT2, COA4, CTSB, NACA, MYL12B, AK2, DUT, UBQLN4, PFDN2, UBXN7, COPRS, COX5A, TIMM13, SOD2, HNRNPK, NDUFAB1, SLC25A11, UCHL3, CAPNS1, FLNA, ARL2BP, ISYNA1, PSMA5, UBQLN2, CUEDC2, RBM8A, C1QBP, HNRNPA2B1, SGTA, PSMB5, PSMB6, PCMT1, PCBP2, SSBP1, RPS21, HNRNPA1, ZNF428, PAFAH1B3, MARCKS, LZIC, FKBP4, CKB, PHPT1, STX7, FKBP1A, PRDX6, PFDN5, ADRM1, COX17, COA7, TUBB4B, DNASE2, CHCHD4, HNRNPAB, SHMT2, PGK1, SOD1

Column: pone.0238254.s002.xlsx-Conserved_Interactants-Unnamed_14
Genes (108): SRI, UBQLN2, ZNF428, AK2, PDIA4, CKB, GON7, YWHAB, PEX19, SHMT2, UCHL3, LETM1, RGS10, YWHAQ, ISCA2, DUT, SKP1, PPA1, TIMM8A, ATP5PD, PRDX3, ATP5F1D, TUBB4B, RAD23A, AKR1B1, SGTA, PHPT1, LZIC, HSPA9, COX17, SOD1, PCMT1, EIF4H, MARCKSL1, TIMM13, COX5A, PPP1R2, PSMA7, TXNDC5, NACA, MARCKS, HSPE1, NFU1, JPT2, DCTPP1, NDUFAB1, ASRGL1, RPS21, TIMM8B, PRDX6, CHCHD4, SFPQ, C1QBP, PGK1, SOD2, PRKCSH, ADRM1, SYAP1, PFDN5, MYL12B, ADI1, PSMB6, HNRNPA2B1, PPP1R14B, ISYNA1, PSMA5, FKBP1A, NUCLEOLIN, ANP32A, LGALS1, HNRNPK, UBQLN4, TIPIN, FKBP10, NAP1L4, COA7, PCNA, COA4, UBXN7, NUDC, YWHAG, RAD23B, YWHAZ, MAT2A, DNASE2, VCP, ST13, GGH, CLNS1A, PAFAH1B3, TPD52L2, CYCS, HNRNPA1, PFDN2, MDH2, HNRNPAB, ARL2BP, ATP5F1B, PCBP2, SLC25A11, PSMB5, COPRS, PCBD1, FLNA, CTSB, CMPK1, SSBP1, FKBP4
